Paper: PMC4016412
Source: Rummagene, which extracts columns of genes from supplementary tables. Genes are given as human symbols even where the study used another organism, and not in the table's order.

Column: 2040-2392-5-22-S5.xlsx-rASD_p4-6-rASD_genelist
Caption: Transmission and de novo association (TADA) scores [12] (Additional file **5**)  Additional file 5Table S4. Statistics for all genes analyzed in periods 3–5 and 4–6. The summary tab is a summary of results over all four modular representations (powers 1 and 6 for periods 3–5 and 4–6). For the rASD and nASD columns, a gene was labeled ‘yes’ if it was identified in any of the four module sets. min_FDR (network score) is the minimum (maximum) value over all four module sets. In the annotation column, 0, 1 or 2 represents a gene with 0, 1, or at least 2 identified dnLoF mutations, respectively. Tabs period4–6 and period3–5 provide similar information for each separate time period. The rASD_p4-6 and rASD_p3-5 tabs provide validation scores for rASD genes identified in the analysis of periods 4–6 and 3–5, respectively. The rASD_correlation tab gives the set of neighboring genes for all rASD genes (i.e., rASD genes with |r|>.7)  Click here for file
Genes (110): ADNP, ANKS1B, AP5M1, ARID1B, ARSK, ATCAY, ATP1B1, ATRN, BANK1, BBS10, BCL11A, BEND7, CBX4, CD34, CDC42BPB, CHMP2B, CLDN11, CNOT1, COL25A1, CRY1, CSTF2T, CUL3, DCAF11, DHX29, DIP2C, DUSP14, DYNC1I2, DYRK1A, EIF3G, F3, FBXL5, FCAR, FOXP1, GDPD4, GINS2, GMNN, GRIN2B, H3C4, HID1, ITGB3BP, L1CAM, LMTK3, LTAP1, MAPK4, MARCO, MARK4, MBD5, MCM5, MED13L, METTL14, MICALL1, MRPL44, MRPS26, NAV2, NCKAP1, NCOR1, NDUFB5, NFIA, NIF3L1, NR2F1, OR2AK2, PAMR1, PARN, PCIF1, PCNX1, PCOLCE, PDLIM1, PHF2, PLEKHG6, PLPP3, PPM1D, PRIM2, PRPF19, PSMG2, PTEN, RAB2A, RAD21, RAD51AP1, RBP4, REXO1, RNF38, RO60, SCN2A, SCP2, SCYL2, SERINC5, SETBP1, SHANK2, SMAP1, SMARCC2, SMC3, SPAG17, SPAST, SPRY1, STUM, STXBP1, TBL1XR1, TBR1, TCF3, TNC, TNPO3, TSR1, UBR3, UNC80, VASH1, VCP, VPS50, ZMYM2, ZNF410, ZSCAN21

Column: 2040-2392-5-22-S5.xlsx-rASD_p3-5-rASD_genelist
Genes (104): ACTL6A, ACTR6, AGK, AP5M1, ARID1B, ARSK, ASB8, ASPM, ATP1B1, ATRN, BAHCC1, BANK1, BCL11A, BEND7, C2CD3, CASD1, CD34, CDC42BPB, CDC42EP4, CLDN11, COL25A1, CRY1, CSN3, CSTF2T, CUL3, DDX3X, DIP2C, DNAH11, DYNC1I2, DYRK1A, EIF3G, ELOVL1, F3, FBXL5, FBXO27, FCAR, FOXP1, GDPD4, GMNN, GRIN2B, H3C4, H4C2, HCFC2, ITGA5, ITGB3BP, LMCD1, LMTK3, LYSMD3, MAPK4, MAPT, MCM5, MED13L, METTL14, MRPL44, NCKAP1, NCOR1, NDUFB5, NFIA, NIF3L1, NR2F1, OR52M1, PAMR1, PCOLCE, PDPR, PHF2, PLEKHA6, PNPLA3, POGZ, PPM1D, PRIM2, PRPF39, PTEN, RAD51AP1, RBBP9, RELCH, REXO1, RNF168, RNF38, RO60, RSU1, SCD, SCN2A, SCP2, SHANK2, SLC22A15, SMAP1, SMC3, SMG7, SMPD3, SPAG17, SPAST, STUM, STXBP1, SUCO, TBL1XR1, TBR1, TMTC4, UBR3, ZFAND2A, ZMYM2, ZNF175, ZNF33A, ZNF410, ZNRF1

Column: 2040-2392-5-22-S5.xlsx-rASD_correlation-GeneA; 2040-2392-5-22-S5.xlsx-rASD_correlation-GeneB
Genes (118): ACTL6A, AGK, AP5M1, ARID1B, ARSK, ASB8, ATP1B1, ATRN, BAHCC1, BANK1, BBS10, BCL11A, BEND7, C2CD3, CASD1, CBX4, CD34, CDC42BPB, CDC42EP4, CHMP2B, CLDN11, CNOT1, COL25A1, CRY1, CSTF2T, CUL3, DCAF11, DHX29, DIP2C, DUSP14, DYNC1I2, DYRK1A, EIF3G, ELOVL1, F3, FBXL5, FCAR, FOXP1, GDPD4, GMNN, GRIN2B, H3C4, H4C2, HCFC2, ITGA5, ITGB3BP, L1CAM, LMTK3, LTAP1, LYSMD3, MAPK4, MAPT, MARCO, MARK4, MCM5, MED13L, METTL14, MRPL44, MRPS26, NAV2, NCKAP1, NCOR1, NDUFB5, NFIA, NIF3L1, NR2F1, OR2AK2, PAMR1, PCIF1, PCOLCE, PDLIM1, PHF2, POGZ, PPM1D, PRIM2, PRPF39, PSMG2, PTEN, RAB2A, RAD21, RAD51AP1, RBBP9, RELCH, REXO1, RIMS1, RNF38, RO60, RSU1, SCD, SCN2A, SCP2, SERINC5, SETBP1, SHANK2, SMAP1, SMARCC2, SMC3, SMG7, SMPD3, SPAG17, SPAST, SPRY1, STUM, STXBP1, TBL1XR1, TBR1, TCF3, TNC, TNPO3, UBR3, UNC80, VASH1, VCP, ZFAND2A, ZMYM2, ZNF175, ZNF33A, ZNF410

Column: 2040-2392-5-22-S16.docx-0-Gene
Caption: amongst neuroligin and neurexin gene expression are not large in these data (Additional file **16**)  Additional file 16Table S7. Correlations amongst neurexin and neuroligin genes for periods 4–6 (top) and 3–5 (bottom)  Click here for file
Genes (7): NLGN1, NLGN2, NLGN3, NLGN4X, NRXN1, NRXN2, NRXN3

Column: 2040-2392-5-22-S15.xlsx-real0_txt-rASD_genes_annotated_with_neuron_projection_development
Caption: network provided in [69], we obtained a network of 26 rASD genes (Additional file **15**)  Additional file 15Table S6. The list of GO-identified rASD genes  Click here for file
Genes (10): BCL11A, FOXP1, ITGA5, L1CAM, MAPT, PTEN, SPAST, STXBP1, TBR1, TNC

Column: 2040-2392-5-22-S15.xlsx-real0_txt-rASD_genes_directly_connected_via_the_PPI_network_with_the_10_rASD_genes_that_are_annotated_by_neurite_outgrowth
Caption: network provided in [69], we obtained a network of 26 rASD genes (Additional file **15**)  Additional file 15Table S6. The list of GO-identified rASD genes  Click here for file
Genes (26): ACTL6A, ARID1B, BCL11A, FOXP1, GRIN2B, H3C4, H4C2, ITGA5, L1CAM, MAPT, MARK4, NCKAP1, NCOR1, NR2F1, PTEN, RAD21, RELCH, RIMS1, SMARCC2, SMC3, SPAST, STXBP1, TBL1XR1, TBR1, TNC, ZMYM2

Column: 2040-2392-5-22-S15.xlsx-real0_txt-rASD_genes_that_interact_with_a_gene_annotated_by_neurite_outgrowth
Caption: network provided in [69], we obtained a network of 26 rASD genes (Additional file **15**)  Additional file 15Table S6. The list of GO-identified rASD genes  Click here for file
Genes (68): ACTL6A, ADNP, ANKS1B, ARID1B, ATP1B1, ATRN, BANK1, BCL11A, CBX4, CDC42BPB, CDC42EP4, CHMP2B, CLDN11, CNOT1, COL25A1, DDX3X, DUSP14, DYNC1I2, DYRK1A, EIF3G, FCAR, FOXP1, GRIN2B, H3C4, H4C2, ITGA5, ITGB3BP, L1CAM, MAPT, MARK4, MCM5, MRPL44, NAV2, NCKAP1, NCOR1, NIF3L1, NR2F1, PCOLCE, PDLIM1, PHF2, PPM1D, PTEN, RAB2A, RAD21, RBBP9, RELCH, RIMS1, RSU1, SCD, SCN2A, SCP2, SHANK2, SMAP1, SMARCC2, SMC3, SMG7, SMPD3, SPAST, SPRY1, STXBP1, TBL1XR1, TBR1, TCF3, TNC, TNPO3, TSR1, VCP, ZMYM2
